Paper: PMC11011407
Source: Rummagene, which extracts columns of genes from supplementary tables. Genes are given as human symbols even where the study used another organism, and not in the table's order.

Column: ijms-25-03834.nxml-Table_1-EPH_Ephrin_Member
Genes (14): EFNA4 EPHB2 EPHA7 EFNB2 EPHB3 EPHA2 EPHB4 EFNB1 EFNA3 EPHB1 EPHA4 EFNB3 EFNA2 EFNA5

Column: ijms-25-03834.nxml-Table_2-EPH_Ephrin_Member
Genes (7): EPHA2 EPHB2 EFNB3 EPHB1 EPHB6 EPHB4 EFNB2

Column: ijms-25-03834.nxml-Table_3-Eph_Ephrin_Member
Genes (9): EFNA4 EPHA2 EFNB1 EPHB3 EPHB1 EPHB4 EFNB2 EPHB2 EPHA7

Column: ijms-25-03834.nxml-Table_5-EPH_Ephrin_Member
Genes (5): EFNB1 EPHB4 EPHB6 EPHA4 EPHB1
